Gene lists read by software from the paper's tables and supplementary files (Rummagene). Names were converted to human gene symbols, whatever the organism studied; row order is not kept.

Genes (210): ABT1, ACIN1, AGO3, ALYREF, AP3B2, ASH1L, ATMIN, BICC1, BRD2, BUD13, C1orf35, CACNA1A, CACTIN, CCAR1, CCNL2, CCZ1, CDC40, CDC5L, CDC73, CDK11B, CHD2, CHD4, CHERP, CIRBP, CIRSR, CLK2, CNBP, CPSF4L, CPSF6, CRIPT, CRNKL1, CSRP3, CTBP1, CTDP1, CTR9, CWC15, CWC22, CWC25, CWC27, CWF19L2, DDX10, DDX17, DDX21, DDX23, DDX39B, DDX3X, DDX41, DDX42, DDX46, DDX54, DDX55, DHX15, DHX16, DHX38, DHX8, DKC1, DMAP1, DNAJC14, DXO, DYNLL1, EEA1, EFTUD2, ESS2, FAM50A, FBL, FKBP3, FOXK1, FTSJ3, FUBP1, GAR1, GPATCH1, GPATCH2, GPKOW, GRB10, HESX1, HLTF, HNRNPDL, HOXD13, HSH2D, KDM5A, KIN, LENG8, LONRF1, LUC7L, LUC7L3, METTL14, METTL3, MFAP1, MON1A, MORC4, MSI2, MTREX, NCBP1, NCBP2, NCOR1, NHP2, NKAPL, NOP10, NOP56, NOP58, NOSIP, NSD2, NSD3, NSRP1, NUDT21, PABPC4L, PABPN1, PAF1, PAXBP1, PHF3, PLRG1, PNN, PPID, PPIG, PPIL1, PPIL2, PPIL3, PPIL4, PPP1R8, PRCC, PRP4K, PRPF18, PRPF19, PRPF3, PRPF38A, PRPF38B, PRPF40A, PRPF8, PRRC2C, RBBP6, RBM10, RBM17, RBM22, RBM25, RBM26, RBM38, RBM39, RBM4B, RBM8A, RBMX, RBMX2, RNF113B, RNMT, RNPS1, RPP25L, RTF1, RTF2, SAFB, SAP18, SAP30BP, SART1, SF1, SF3B1, SF3B2, SFSWAP, SHOX, SMNDC1, SNIP1, SNRNP200, SNRNP27, SNRNP40, SNRNP70, SNRPB2, SNRPD1, SNRPD2, SNRPD3, SNRPE, SNW1, SREK1IP1, SRPK1, SRPK3, SRRM1, SRRM2, SRRT, SRSF1, SRSF10, SRSF11, SRSF7, SSRP1, SUGP1, SUPT16H, SUPT5H, SUPT6H, SYF2, TAF15, TCERG1, TFIP11, THOC1, THOC2, THOC5, TIA1, TIPRL, TOPBP1, U2AF2, U2SURP, USH1G, USP42, WBP11, WBP4, WDR70, XRN2, YJU2, YJU2B, ZC3H11A, ZC3H3, ZCCHC10, ZCCHC8, ZFC3H1, ZMAT2, ZNF830
Column: media-2.xlsx-2_EvolutionConserveness-Gene

Paper: PMC11974692
